Paper: PMC11126393
Source: Rummagene, which extracts columns of genes from supplementary tables. Genes are given as human symbols even where the study used another organism, and not in the table's order.

Column: 10038_2024_1237_MOESM2_ESM.docx-0-Gene
Genes (14): ACTA2 CAPN15 CYP1B1 ELP4 FOXC1 FZD5 ITPR1 MAB21L1 PAX6 PITX2 PXDN SOX2 TFAP2A TUBA1A

Column: 10038_2024_1237_MOESM3_ESM.docx-0-Gene
Genes (13): ACTA2 CAPN15 CYP1B1 FOXC1 FZD5 ITPR1 MAB21L1 PAX6 PITX2 PXDN SOX2 TFAP2A TUBA1A
